Paper: PMC11004400 (part 2 of 2)
Gene lists read by software from the paper's tables and supplementary files (Rummagene). Names were converted to human gene symbols, whatever the organism studied; row order is not kept.

Column: mmc7.xlsx-DEG_Genebody-gene
Genes (1651): A1CF, ABCA13, ABCA4, ABCA5, ABCA6, ABCA8, ABCB1, ABCB11, ABCC1, ABCC2, ABCD2, ABHD3, ABI3BP, ABLIM2, ABTB3, ACAA2, ACACB, ACADS, ACAN, ACKR2, ACOX1, ACSBG1, ACSF2, ACSL1, ACSL6, ACSM1, ACSM5, ACVRL1, ADAM12, ADAM28, ADAM33, ADAM8, ADAMDEC1, ADAMTS12, ADAMTS2, ADAMTS4, ADAMTS6, ADAMTS7, ADAMTSL1, ADAMTSL2, ADAMTSL3, ADCY3, ADCY5, ADD2, ADGRB3, ADGRF5, ADGRG3, ADGRL3, ADGRV1, ADHFE1, ADORA3, ADRM1, ADTRP, AEBP1, AFF3, AGAP3, AGRN, AGTR1, AHCYL2, AHNAK2, AHRR, AIFM3, AJUBA, AK5, AKAP19, AKAP6, AKR1B10, ALDH1A2, ALDH4A1, ALDOB, ALPK2, ALPK3, ALPL, AMBP, AMH, AMN, AMZ1, ANGPT2, ANK2, ANK3, ANKAR, ANKRD13B, ANKRD33B, ANKS1B, ANLN, ANO1, ANO5, ANO6, ANO7, ANPEP, ANTXR1, ANXA3, ANXA8L1, AP1S3, APBA1, APCDD1, APELA, APOBR, APOH, APOLD1, APPL2, AQP9, AREG, ARG2, ARHGAP15, ARHGAP20, ARHGAP44, ARHGEF4, ARID3A, ARRDC4, ARRDC5, ART3, ART4, ASAP3, ASB2, ASB4, ASGR1, ASIC1, ASPA, ASPG, ASXL3, ATAD2, ATAD3C, ATP11A, ATP13A4, ATP1A2, ATP2B1, ATP5MF-PTCD1, ATP6V1G2, ATP8A1, ATP8A2, ATP8B1, ATP8B4, ATRNL1, AURKA, AXIN2, AZGP1, B3GNT7, B3GNT8, B4GALNT2, B9D1, BAALC, BACE2, BACH2, BANK1, BCAR3, BCAS1, BCAT1, BCHE, BCL2, BDNF, BEND4, BEND5, BFSP1, BLACAT1, BLK, BLM, BMP2, BMP3, BMP5, BMP6, BMP7, BMPR1B, BNIP3, BOP1, BRCA1, BRIX1, BRSK2, BTBD16, BTLA, BTNL8, BUB1, C14orf132, C16orf89, C1QA, C1QL1, C1QTNF7, C1orf115, C1orf198, C2, C3orf70, C3orf80, C4BPB, C5AR1, C6, C7, CA1, CA12, CA2, CA4, CA7, CA9, CABCOCO1, CABYR, CACNA1A, CACNA1E, CACNB2, CAD, CADM3, CADPS, CALU, CAMK2B, CAMK4, CAND2, CAPN13, CAPN14, CARD14, CASP7, CASQ2, CATSPERG, CBFA2T3, CBLN1, CBLN2, CBX2, CBX4, CCBE1, CCDC13, CCDC141, CCDC148, CCDC150, CCDC3, CCDC34, CCDC69, CCDC74A, CCDC80, CCDC85A, CCL13, CCL28, CCL8, CCN4, CCND1, CCNF, CCNI2, CCNJL, CCR10, CCT4, CCT6A, CD160, CD163L1, CD177, CD19, CD1C, CD1D, CD200R1, CD207, CD209, CD22, CD244, CD300E, CD36, CD37, CD44, CD48, CD52, CD70, CD79A, CD79B, CD8A, CD96, CDC14A, CDC25B, CDC25C, CDC6, CDCA2, CDH11, CDH13, CDH19, CDH23, CDH3, CDH6, CDHR2, CDK15, CDK2, CDK5RAP1, CDKL1, CDKL2, CDKN2A, CDO1, CEACAM6, CECR2, CEL, CELF6, CELSR1, CELSR3, CEMIP, CENPN, CEP72, CEP85L, CERKL, CES2, CFAP20DC, CFAP251, CFAP263, CFAP300, CFAP45, CFAP54, CFAP92, CFB, CFH, CHCHD6, CHEK1, CHGA, CHGB, CHIT1, CHL1, CHN1, CHODL, CHRM2, CHRNA1, CHRNA3, CHSY3, CILP2, CIMIP2C, CIT, CKS2, CLCA2, CLCA4, CLDN1, CLDN11, CLDN5, CLEC10A, CLEC17A, CLEC2D, CLEC4E, CLEC4F, CLEC5A, CLIC3, CLIC5, CLIC6, CLIP4, CLMN, CLSPN, CLU, CLXN, CMKLR1, CMSS1, CMTM8, CNIH3, CNN1, CNNM2, CNR1, CNTN1, CNTN3, CNTN4, CNTNAP3, CNTNAP3B, COCH, COL11A1, COL12A1, COL14A1, COL15A1, COL18A1, COL19A1, COL1A1, COL1A2, COL22A1, COL25A1, COL27A1, COL2A1, COL3A1, COL4A1, COL4A2, COL4A3, COL5A1, COL5A2, COL5A3, COL6A3, COL6A5, COL7A1, COL9A1, COLEC12, CORIN, CORO2B, COX6B2, COXFA4L2, CP, CPA3, CPA6, CPAMD8, CPEB1, CPEB3, CPED1, CPM, CPNE1, CPNE5, CPNE7, CPNE8, CPS1, CPXM1, CPZ, CR2, CREB3L3, CREG2, CRHBP, CRISPLD1, CRLF1, CRTAM, CRYBA2, CSF3R, CSMD2, CSMD3, CSRNP3, CTHRC1, CTLA4, CTNNA3, CTSG, CTTNBP2, CWH43, CXCL11, CXCL12, CXCL2, CXCL9, CXCR1, CXCR5, CYBRD1, CYP19A1, CYP2B6, CYP2C8, CYP2W1, CYP4F12, CYS1, DAAM2, DAB1, DACH1, DACT2, DBF4B, DBNDD1, DCBLD2, DCHS2, DCLK1, DCLK3, DDN, DDX10, DDX11, DDX21, DEPDC1B, DES, DGAT2, DGKB, DHRS9, DIAPH3, DIRAS2, DLG2, DMBT1, DMKN, DNAH11, DNAH12, DNAH14, DNAH17, DNAH2, DNAH5, DNAI4, DNASE1L2, DNER, DNMT1, DOCK10, DOK7, DPEP1, DPF3, DPP10, DPT, DPY19L1, DPY19L2, DPYD, DRC11, DSCAML1, DTL, DTNA, DUOXA1, DUSP10, DUSP15, DYSF, E2F7, EAF2, EBF2, EBNA1BP2, ECE2, EDAR, EDIL3, EDNRA, EDNRB, EEF1E1, EEPD1, EFCAB5, EFEMP1, EFNA5, EGR3, EIF4E3, EIF4EBP1, ELAVL4, ELFN1, EMILIN3, EML5, ENC1, ENDOD1, ENPP6, ENTPD3, ENTREP1, ENTREP2, EPB41L3, EPB41L4A, EPB41L4B, EPDR1, EPHA1, EPHA10, EPHA3, EPHA7, EPHB1, EPHB3, EPHX2, ERO1A, ERP27, ESM1, ESR1, ESR2, ESYT3, ETV4, ETV7, EVX1, EYA1, EYA2, EYS, EZH2, F13A1, F2R, F7, FABP3, FADS2, FAM107A, FAM107B, FAM131B, FAM135B, FAM216A, FAM222A, FAM3D, FANCD2, FANCI, FAP, FARP1, FAS, FASLG, FBL, FBLN1, FBXO2, FBXW10B, FCER2, FCGR3A, FCHO1, FCMR, FCN3, FCRL1, FCRL2, FCRL3, FCRL6, FCRLA, FER1L6, FFAR2, FFAR4, FGF14, FGF18, FGF9, FGFR2, FGGY, FGL2, FHL5, FIBCD1, FIBIN, FIGN, FLT3, FLVCR2, FMO3, FN1, FNDC1, FOLH1, FOLR1, FOSB, FOXF2, FOXP2, FPGT-TNNI3K, FPR1, FPR2, FREM2, FRMD3, FRMD5, FRZB, FSCN1, FSIP2, FSTL3, FXYD3, GAB1, GABRB3, GABRD, GAL3ST2, GALNT14, GALNT16, GALNT18, GALNT6, GALNT9, GALNTL6, GAP43, GAPT, GAS2, GASK1A, GBA3, GCNT2, GCSAML, GDPD3, GFI1, GFPT2, GFRA1, GFRA2, GGTA1, GHR, GIMAP1, GIMAP1-GIMAP5, GIMAP8, GINS4, GIPR, GJC2, GLDN, GLIPR2, GLP2R, GLT1D1, GLTP, GNA15, GNAO1, GNE, GNG2, GNG7, GOLT1A, GPA33, GPATCH4, GPNMB, GPR157, GPR15LG, GPR171, GPR176, GPR180, GPR4, GPR55, GPR84, GPSM2, GPT2, GPX3, GRAMD1C, GRB10, GRB7, GREB1, GREB1L, GREM2, GRHL1, GRHL3, GRIA4, GRIK3, GRIK4, GRIK5, GRIN2A, GRIN2B, GRIN2D, GRM8, GSN, GSTM2, GTF2F2, GTF2IRD1, HAND2, HAPLN1, HAPLN3, HBB, HDAC9, HDC, HECW1, HECW2, HELZ2, HEPACAM2, HEYL, HFM1, HHIP, HHLA2, HIF3A, HIGD1A, HKDC1, HLA-DOB, HLA-DQB2, HLF, HM13, HMCN2, HMGCLL1, HOMER2, HOXA11, HOXB13, HOXD1, HOXD4, HPCAL4, HPGD, HPGDS, HPN, HPSE2, HS3ST2, HS3ST3A1, HSD11B1, HSD17B2, HSD17B3, HSF2BP, HSP90AA1, HSP90AB1, HSPB8, HTR2B, HTR4, HTR7, HTRA1, HTRA3, HYDIN, ICAM5, IDO1, IFFO2, IFNG, IGF1, IGF2, IGF2BP3, IGFBP5, IGFBP6, IGFBP7, IGLL5, IGSF10, IGSF9, IKZF1, IKZF3, IL10RA, IL16, IL17RD, IL18RAP, IL1B, IL1R2, IL1RAP, IL1RN, IL20RA, IL5RA, IL6, IL6R, ILDR2, IMMP2L, INHBA, INHBB, INSIG1, INSM1, INSYN2A, IPO4, IQCN, IQGAP2, IRAG2, IRAK2, IRF4, ISL1, ISM1, ITGA11, ITGA5, ITGA8, ITGAX, ITGBL1, ITLN1, ITM2C, ITPRID1, JAM2, JPH1, JPH4, KANK4, KAT2B, KCNA3, KCNAB1, KCNB1, KCNG1, KCNG3, KCNH1, KCNJ5, KCNJ6, KCNK10, KCNK15, KCNK3, KCNMA1, KCNMB1, KCNN3, KCNN4, KCNQ3, KCNQ5, KCNT2, KCP, KCTD16, KCTD9, KHK, KIAA0513, KIAA1549, KIAA1549L, KIF1A, KIF21B, KIF23, KIF26B, KIF3C, KIF5C, KIF6, KIFC3, KIRREL3, KLB, KLF4, KLF7, KLF9, KLHDC1, KLHDC8A, KLHL29, KLHL33, KLHL6, KLK12, KLRB1, KLRF1, KNG1, KRABD2, KREMEN2, KRT7, KRT80, KSR2, KYNU, L1TD1, LACTB2, LAMA1, LAMC2, LAPTM4B, LCN10, LDB3, LDLRAD2, LDLRAD3, LEF1, LGR5, LGR6, LHX4, LIFR, LILRA4, LILRA6, LIMA1, LIMK1, LIPG, LIPH, LMNB2, LMO3, LMOD1, LONRF2, LOXHD1, LOXL1, LOXL2, LPAR1, LPCAT1, LPL, LRP11, LRP1B, LRP8, LRRC15, LRRC20, LRRC36, LRRC43, LRRC4C, LRRN2, LRRTM2, LRTM3, LSP1, LTBP2, LTBP4, LTK, LUZP2, LVRN, LY86, LY9, LYPD1, LYPD5, LZTS1, MADCAM1, MAGI2, MAL, MALL, MALRD1, MAMDC2, MAP2, MAP4K1, MAP6, MAPK10, MAPK15, MARCO, MASP1, MATCAP2, MATK, MATN2, MB, MCAM, MCM7, MCMDC2, MDFI, ME1, MEF2C, MEGF6, MEI1, MEOX2, MET, METTL24, MEX3A, MFAP5, MGAT4A, MIER1, MIER3, MKI67, MLC1, MLXIPL, MME, MMP10, MMP11, MMP2, MMP24, MMP28, MMP3, MMP9, MOB3B, MOCS1, MOGAT2, MORN3, MOV10L1, MPZ, MROH6, MS4A12, MS4A4A, MS4A7, MSC, MSX1, MT1E, MT1F, MTBP, MTHFD1L, MTNR1A, MTTP, MUC12, MUC2, MUC4, MUSK, MXI1, MYBPC2, MYC, MYCBPAP, MYEOV, MYH10, MYH11, MYH3, MYLK, MYO3A, MYOCD, MYOM1, MYOZ3, MYPN, MYZAP, NAAA, NAALAD2, NAALADL1, NALCN, NBEA, NBEAL1, NCAM1, NCAPD3, NCOA7, NCS1, NDE1, NDRG2, NDST3, NDUFAF2, NEB, NEBL, NEDD4, NEDD4L, NEGR1, NEIL3, NEU4, NEURL1, NFE2, NFE2L3, NGFR, NIBAN1, NIBAN3, NID2, NIM1K, NIPAL1, NKD2, NKPD1, NKX2-3, NLGN1, NLRC3, NLRP12, NLRP7, NME1, NME1-NME2, NMNAT2, NMU, NMUR1, NNMT, NOP58, NOS3, NOTCH3, NOTCH4, NOVA1, NOX4, NPAS3, NPFFR1, NPTX1, NPTX2, NR1D1, NR1H4, NR3C1, NR3C2, NR5A2, NRCAM, NRG2, NRG4, NRIP3, NRXN1, NT5DC2, NTM, NTN1, NTRK3, NUFIP1, NUGGC, OCA2, OIT3, OLFM2, OLFML2B, OLR1, ONECUT2, OSBPL1A, OSBPL3, OTOA, OTOF, OTOGL, OTUD6B, OTUD7A, P2RX4, P2RX6, P3H1, P4HA3, PABPC1L, PADI1, PADI2, PADI3, PADI4, PAICS, PALD1, PALM2AKAP2, PAPPA2, PAQR4, PARVB, PAX5, PAX9, PBX4, PCDH17, PCDH20, PCDH9, PCDHA11, PCDHA4, PCDHGA1, PCK1, PCOLCE2, PCSK1, PCSK5, PDCD2L, PDCD4, PDE10A, PDE1A, PDE2A, PDE3A, PDE5A, PDE6A, PDE6B, PDE6G, PDE7B, PDE8A, PDE9A, PDF, PDGFB, PDGFD, PDGFRB, PDPN, PDX1, PDZRN4, PEG10, PEG3, PERP, PFDN2, PFKFB3, PGM5, PGR, PHACTR3, PHF19, PHGDH, PHLPP2, PHYHD1, PHYHIPL, PIGR, PIK3CG, PITPNM3, PKD1L2, PKHD1L1, PKIB, PKM, PKNOX2, PLA1A, PLA2G2D, PLAAT3, PLAC9, PLCB1, PLCB4, PLCD3, PLCD4, PLCE1, PLCG2, PLCL2, PLEKHB1, PLEKHH2, PLEKHN1, PLN, PLOD3, PLXNA1, PMEPA1, PNOC, PNPLA1, PNPLA7, PODNL1, PODXL, POFUT1, POLE2, PPA1, PPARGC1A, PPARGC1B, PPFIA4, PPM1H, PPP1R12B, PPP1R13L, PPP1R16B, PPP1R36, PPP1R3C, PPP2R2B, PPP2R2C, PPP2R3A, PPP4R4, PRC1, PRKAA2, PRKACB, PRKAR1B, PRKAR2B, PRKCB, PRKG2, PROCR, PROK2, PROM2, PROSER1, PROX1, PRRX1, PRRX2, PSD, PTCHD4, PTGER2, PTH1R, PTHLH, PTK7, PTN, PTP4A3, PTPN13, PTPN21, PTPRH, PTPRR, PTPRT, PTPRU, PTPRZ1, PTTG1, PUS7, PXDN, PXMP2, PYGM, QPCT, QSOX2, RAB27A, RAB31, RAB36, RAB37, RAB3B, RAB3C, RAB5IF, RACGAP1, RAD51AP2, RAD54B, RAET1E, RAMP1, RANBP1, RASD2, RASGRP2, RASL10B, RASL11B, RAVER2, RBCK1, RBFOX1, RBM20, RBM24, RBMS3, RBP1, RBPMS2, RCAN2, RCC1, RCSD1, REEP6, RELL1, RELL2, RELN, RFC3, RFWD3, RGMA, RGS22, RGS4, RGS6, RGS9, RHCG, RHEB, RHEX, RHPN1, RIC3, RIMBP2, RIMS1, RIOK3, RIPK2, RMDN2, RNASE1, RNF125, RNF150, RNF32, RNF43, RNFT2, ROBO2, ROR1, RORB, RPGRIP1, RPS6KL1, RRP1B, RSPH14, RSPH4A, RSPO1, RSPO2, RTEL1, RTN4R, RUNDC3B, RUNX1, RUVBL1, RXRG, RYR1, RYR3, S1PR3, S1PR5, SACK1A, SALL2, SALL4, SAMD10, SAMD9, SAPCD2, SBK1, SCARA5, SCARF2, SCD, SCG2, SCG3, SCGB2A1, SCGN, SCIN, SCLY, SCN11A, SCN2A, SCN2B, SCN3A, SCN3B, SCN4B, SCN7A, SCN9A, SCNN1B, SCNN1G, SCUBE1, SCUBE2, SCUBE3, SEC14L5, SEC16B, SECTM1, SELE, SELENBP1, SEMA3D, SEMA3E, SEMA6A, SEMA6D, SERPINE1, SETBP1, SEZ6L, SFRP1, SFTPA2, SFXN3, SGIP1, SGK1, SGSM1, SH2D6, SH3GL2, SH3TC2, SHANK1, SHB, SHC3, SHCBP1, SHD, SHE, SHH, SHISA2, SHISA6, SHISA9, SHLD1, SIDT1, SIGLEC1, SIGLEC11, SIGLEC15, SIGLEC6, SIGLEC8, SIPA1L2, SIX4, SKA3, SLAMF7, SLC11A1, SLC11A2, SLC13A3, SLC15A1, SLC16A12, SLC17A4, SLC17A9, SLC18A2, SLC19A1, SLC1A1, SLC1A7, SLC22A23, SLC22A3, SLC22A5, SLC24A2, SLC24A4, SLC25A22, SLC25A32, SLC25A34, SLC26A3, SLC26A7, SLC27A6, SLC28A2, SLC2A1, SLC2A12, SLC2A13, SLC35D1, SLC35D3, SLC35F1, SLC37A2, SLC38A11, SLC38A4, SLC39A10, SLC41A1, SLC41A2, SLC43A1, SLC44A4, SLC47A1, SLC4A10, SLC4A11, SLC4A4, SLC4A5, SLC4A8, SLC51A, SLC6A1, SLC6A16, SLC6A20, SLC6A6, SLC7A11, SLC7A5, SLC7A6, SLC8A3, SLC9A2, SLC9A3, SLC9A9, SLC9B2, SLCO1B3, SLCO1C1, SLCO2A1, SLCO4A1, SLCO4C1, SLCO5A1, SLIT3, SMPDL3A, SMTNL2, SNAP25, SNCA, SNCAIP, SNTB1, SNX24, SOCS3, SORCS1, SORD, SOX6, SPARC, SPARCL1, SPC24, SPEG, SPIB, SPINK2, SPNS2, SPOCD1, SPOCK1, SPON1, SPON2, SPRED3, SPTBN2, SPTBN4, SPTBN5, SPTLC3, SQLE, SRCIN1, SRI, SRL, SSBP2, SSTR3, ST3GAL2, ST6GALNAC1, ST6GALNAC5, ST6GALNAC6, ST8SIA1, STAB1, STAB2, STAP1, STBD1, STC2, STK31, STMN2, STOML3, STOX2, STPG2, STRIP2, STX1A, SUCLG2, SUGCT, SULF1, SULT2B1, SUSD5, SV2B, SVEP1, SYN3, SYNC, SYNE3, SYNGR1, SYNPO2, SYT14, SYT15, SYT7, SYT8, TACC3, TACR1, TACSTD2, TAFA2, TAFA5, TBC1D16, TBC1D24, TBX15, TBX18, TCF21, TCN2, TDP2, TDRD10, TDRD12, TEF, TENM4, TESC, TESK2, TESPA1, TEX10, TF, TFAP2A, TFAP2C, TFPI2, TFR2, TG, TGFB2, TGFBI, THBS2, THEMIS, THRB, TIAM1, TIFAB, TIMD4, TINCR, TIPE3, TK1, TKT, TLCD3A, TLCD4, TLL1, TM4SF20, TM4SF4, TM6SF2, TMCC3, TMED6, TMEM132A, TMEM132B, TMEM132D, TMEM156, TMEM178B, TMEM37, TMEM59, TMEM72, TMEM97, TMIGD3, TMOD1, TMPRSS3, TMPRSS6, TNC, TNFAIP6, TNFRSF13B, TNFRSF17, TNFSF10, TNFSF11, TNFSF15, TNFSF4, TNFSF9, TNIP3, TNNT1, TNNT2, TNR, TNS4, TNXB, TOP1MT, TOX, TP73, TPD52L1, TPH1, TPO, TPSD1, TPSG1, TRAF3IP3, TRANK1, TRAP1, TRAT1, TREM1, TRHDE, TRIM16, TRIM29, TRMT9B, TRPM3, TRPM4, TRPM5, TRPM6, TRPV3, TRPV4, TSHR, TSPAN1, TSPAN5, TTBK1, TTC22, TTC6, TTC9, TTI1, TTLL7, TTN, TTYH3, TUB, TVP23A, TWIST1, TXK, TXLNB, TXNIP, TYRO3, UBD, UBE2QL1, UBE2T, UBTD1, UCHL3, UGT1A1, UGT1A10, UGT1A6, UGT1A7, UGT1A8, UHRF1, UNC5C, UNC5CL, UNC5D, UNC79, UNC80, UNC93A, URB1, USP2, UST, VARS1, VCAN, VILL, VIP, VIPR1, VNN1, VSIG2, VSTM2L, VWA2, VWA3B, VWA5B2, VWC2, VWCE, WDR17, WDR49, WDR62, WDR72, WDR74, WDR90, WDR93, WEE1, WFDC3, WNT10A, WNT11, WNT2B, WNT3, WNT5A, WSCD1, WSCD2, XDH, XKR4, XPO4, YPEL4, ZBTB16, ZC3H12C, ZC3HAV1L, ZFYVE28, ZG16, ZMYND12, ZNF114, ZNF132, ZNF135, ZNF229, ZNF304, ZNF365, ZNF43, ZNF469, ZNF473, ZNF483, ZNF491, ZNF503, ZNF536, ZNF541, ZNF568, ZNF671, ZNF677, ZNF727, ZNF831, ZNF835, ZNRF3, ZP3, ZSWIM4

Column: mmc7.xlsx-CMS_Promoter-gene
Genes (26): ABCC2, BCAT1, CEL, DPEP1, F2R, FZD10, GCNT3, GNG4, GPR176, HDAC9, HSPA4L, ICAM1, KIAA1549L, KRT23, KYNU, NR3C1, OLR1, PDE9A, PIGR, PLCB4, SAMD9, SECTM1, SLC4A4, TIAM1, UST, ZBTB7C

Column: mmc7.xlsx-CMS_Genebody-gene
Genes (37): ABCC2, ACSL6, AHNAK2, ANK2, C14orf132, CEL, COL4A2, CPS1, F2R, FADS2, FARP1, FBLN1, GPR176, HDAC9, HSD17B2, IGF2BP3, ITGA5, KIAA1549L, KLF4, KYNU, LEF1, MATN2, MYH10, PDE9A, PIGR, PTGER2, SLC4A4, SLC7A11, SLC9A2, SPOCK1, SPON1, SYNC, TFAP2A, TFCP2L1, TGFB2, TIAM1, UST
